Paper: PMC3253286
Gene lists read by software from the paper's tables and supplementary files (Rummagene). Names were converted to human gene symbols, whatever the organism studied; row order is not kept.

Column: 10654_2011_9635_MOESM1_ESM.doc-0-Gene_official
Caption: Supplementary material 1 (DOC 60 kb)
Genes (26): HSPA1A, HSPH1, HSF4, HSP90AA1, HSPA13, HSP90AB1, HSPA6, HSF5, HSPA1L, HYOU1, HSPA9, HSPA14, HSPA4, HSPA5, HSF2, HSPA2, HSPE1, HSPA1B, HSPA4L, HSPA8, HSP90B1, HSPD1, TRAP1, HSPA12A, HSF1, HSPA12B

Column: 10654_2011_9635_MOESM1_ESM.doc-0-Gene_HSP
Caption: Supplementary material 1 (DOC 60 kb)
Genes (23): HSPA14, HSPA5, HSPA1B, HSPA12B, HSP90AB1, HSF5, HSPA4, HSPA2, HSPA1L, HSPD1, HSF4, HSPA9, HSPA4L, HSPA8, HSPA1A, HSPA13, HSP90AA1, HSPH1, HSPA12A, HSPE1, HSF2, HSPA6, HSF1

Column: 10654_2011_9635_MOESM1_ESM.doc-0-ROI
Caption: Supplementary material 1 (DOC 60 kb)
Genes (18): HSF4, HSP90AA1, HSPA5, HSPA14, HSPH1, HSPA9, HSPA2, HSPA13, HSPA8, HSPA12A, HSF5, HSPA6, HSPA12B, HSPA4, HSF1, HSP90AB1, HSPA4L, HSF2
